Paper: PMC9519388
Source: Rummagene, which extracts columns of genes from supplementary tables. Genes are given as human symbols even where the study used another organism, and not in the table's order.

Column: fimmu-13-935879.nxml--OC515_BV510
Caption: and Sm plus cytoplasmic (Cy) labeling of 107 cells, employing the antibodies ( Supplementary **Table 1**)  Antibody combinations used to stain peripheral blood for the selection of the best marker combination for identification of the different innate myeloid cell populations, and overview of the distinct versions evaluated during the multiple design cycles (four rounds) of the EuroFlow innate myeloid cell (IMC) flow cytometry tubesCD36CD14Slan–CD64CD124CD1c
Genes (5): CCR2, FUT4, CD5, PTPRC, SELL

Column: fimmu-13-935879.nxml--BV605
Genes (5): SELL, MRC1, CD36, CCR2, CD19
